Paper: PMC8814153 (part 1 of 2)
Gene lists read by software from the paper's tables and supplementary files (Rummagene). Names were converted to human gene symbols, whatever the organism studied; row order is not kept.

Column: 41467_2022_28301_MOESM5_ESM.xlsx-Sheet1-Hippocampal_slice_cargo_ALL
Caption: a previous characterization of the autophagic cargo in cultured cell lines53, whereas the remaining 3**1**  Supplementary Data 1
Genes (2273): AAK1 AARS1 ABAT ABCA5 ABCB10 ABCB7 ABCB8 ABCB9 ABCD2 ABCD3 ABCE1 ABHD10 ABHD11 ABHD12 ABHD16A ABHD3 ABHD6 ABI1 ABI2 ABLIM1 ABLIM2 ABR ACAA2 ACACA ACAD8 ACAD9 ACADL ACADM ACADS ACADSB ACADVL ACAP2 ACAT1 ACBD5 ACBD6 ACE ACLY ACO1 ACO2 ACOT11 ACOT13 ACOT2 ACOT7 ACOT9 ACOX1 ACSBG1 ACSF2 ACSF3 ACSL1 ACSL3 ACSL6 ACSS1 ACTN1 ACTN2 ACTN4 ACTR10 ACTR1A ACTR1B ACTR2 ACTR3 ACTR3B ACYP1 ACYP2 ADAM11 ADAM22 ADAM23 ADAP1 ADCK1 ADCY5 ADCY8 ADCY9 ADCYAP1R1 ADD1 ADD2 ADD3 ADGRA1 ADGRL1 ADGRL3 ADH5 ADK ADO ADPRH ADSL ADSS2 AFDN AFG1L AFG3L2 AGAP2 AGAP3 AGFG1 AGK AGL AGPAT1 AGPAT3 AGPAT4 AGPAT5 AHCY AHCYL1 AHCYL2 AHI1 AHSA1 AIFM1 AK1 AK2 AK3 AK4 AK5 AKAP1 AKAP5 AKAP7 AKR1A1 AKR1B10 AKR7A2 ALCAM ALDH18A1 ALDH1A1 ALDH1B1 ALDH1L1 ALDH1L2 ALDH2 ALDH3A2 ALDH4A1 ALDH5A1 ALDH6A1 ALDH7A1 ALDH9A1 ALDOA ALDOC ALG2 AMPD2 AMPH AMT ANK1 ANK2 ANK3 ANKFY1 ANKRD63 ANKS1B ANTKMT ANXA5 ANXA6 ANXA7 AP1B1 AP1G1 AP1M1 AP1S1 AP2A1 AP2A2 AP2B1 AP2M1 AP2S1 AP3B2 AP3D1 AP3M1 AP3M2 AP3S1 APMAP APOE APOO APOOL APP APPL1 AQP4 ARAF ARF3 ARF4 ARF5 ARF6 ARFGAP1 ARFGAP3 ARFIP2 ARHGAP1 ARHGAP26 ARHGAP32 ARHGAP35 ARHGAP44 ARHGDIA ARHGEF11 ARHGEF2 ARHGEF7 ARHGEF9 ARL10 ARL3 ARL6IP1 ARL6IP5 ARL8A ARL8B ARMC1 ARMC10 ARPC1A ARPC2 ARPC3 ARPC4 ARPC5 ARPC5L ARRB1 ARSB ARVCF ASAH1 ASAP1 ASIC1 ASNS ASPH ASPHD1 ASPHD2 ASRGL1 ASS1 ASTN1 ATAD1 ATG9A ATIC ATL1 ATL2 ATP1A1 ATP1A2 ATP1A3 ATP1B1 ATP1B2 ATP1B3 ATP2A2 ATP2B1 ATP2B2 ATP2B3 ATP2B4 ATP5F1A ATP5F1B ATP5F1C ATP5F1D ATP5F1E ATP5IF1 ATP5ME ATP5MF ATP5MG ATP5MK ATP5PB ATP5PD ATP5PF ATP5PO ATP6AP1 ATP6V0A1 ATP6V0C ATP6V0D1 ATP6V1A ATP6V1B2 ATP6V1C1 ATP6V1D ATP6V1E1 ATP6V1F ATP6V1G1 ATP6V1G2 ATP6V1H ATP8A1 ATP9A ATPAF1 ATXN10 ATXN2 AUH AVL9 BAG5 BAIAP2 BASP1 BCAP29 BCAP31 BCAS1 BCAT1 BCAT2 BCKDHA BCKDHB BCKDK BCL2L13 BCS1L BDH1 BIN1 BLMH BLVRA BNIP3 BOLA3 BPHL BPNT1 BRAF BRI3BP BRK1 BRSK1 BRSK2 BSCL2 BSG BSN C1QBP C2CD2L CA2 CAB39 CACNA1A CACNA1E CACNA2D1 CACNA2D2 CACNA2D3 CACNB4 CACNG2 CACNG3 CACNG8 CACYBP CADM1 CADM2 CADM3 CADM4 CADPS CADPS2 CALB1 CALB2 CALM1 CALR CALU CAMK1D CAMK2A CAMK2B CAMK2D CAMK2G CAMK4 CAMKV CAMSAP2 CAMSAP3 CAND1 CANX CAP1 CAP2 CAPN2 CAPN5 CAPNS1 CAPZA1 CAPZA2 CAPZB CARMIL2 CARS2 CASK CASKIN1 CAT CBLN1 CBR1 CBR4 CBS CCDC124 CCDC127 CCDC136 CCDC177 CCDC47 CCDC51 CCDC90B CCNY CCT2 CCT3 CCT4 CCT5 CCT6A CCT7 CCT8 CD200 CD47 CDC37 CDC42 CDC42BPB CDC50A CDH10 CDH11 CDH13 CDH2 CDIPT CDK17 CDK5 CDK5RAP3 CDS2 CEND1 CEP170 CEP170B CFL1 CFL2 CHCHD2 CHCHD3 CHCHD6 CHMP4B CHMP6 CHORDC1 CHP1 CISD1 CISD2 CISD3 CIT CKAP4 CKAP5 CKB CLASP1 CLASP2 CLCN3 CLCN4 CLCN6 CLEC2L CLIP2 CLPB CLPP CLPTM1 CLPX CLSTN1 CLTA CLTB CLTC CLU CLVS1 CLYBL CMC2 CMPK1 CMPK2 CNBP CNDP2 CNKSR2 CNN3 CNNM2 CNP CNRIP1 CNTN1 CNTN2 CNTNAP1 CNTNAP2 COA3 COA7 COASY COMT COMTD1 COPB1 COPS2 COPS3 COPS4 COPS5 COPS6 COPS8 COQ3 COQ5 COQ6 COQ8A COQ8B COQ9 CORO1A CORO1B CORO1C CORO2A CORO2B COTL1 COX15 COX20 COX4I1 COX5A COX5B COX6A1 COX6B1 COX6C COX7A2 COX7A2L COX7B COX7C COXFA4 CPE CPLX1 CPLX2 CPNE1 CPNE4 CPNE6 CPOX CPT1A CPT1C CPT2 CR1L CRAT CRELD1 CRIP2 CRK CRKL CRMP1 CRTAC1 CRYM CRYZ CS CSDE1 CSE1L CSNK1A1 CSNK2A1 CSNK2A2 CSNK2B CSPG5 CSRP1 CST3 CTBP1 CTNNA2 CTNNB1 CTNND1 CTNND2 CTSB CTSD CTTN CUL1 CUL2 CUL3 CUL5 CX3CL1 CXADR CYB5A CYB5B CYB5R1 CYB5R3 CYC1 CYCS CYFIP1 CYFIP2 CYP46A1 CYP51A1 CYRIA CYRIB DAAM1 DAB2IP DAGLA DAP3 DARS1 DARS2 DBI DBN1 DBNL DBT DCAKD DCLK1 DCLK2 DCTN1 DCTN2 DCTN3 DCTN4 DCTN5 DCTN6 DCUN1D1 DDAH1 DDAH2 DDB1 DDOST DDT DDX1 DDX5 DDX6 DECR1 DENR DGKB DGKD DGKE DGKG DGKI DGKZ DHODH DHRS1 DHRS13 DHRS4 DHRS7 DHRS7B DHX30 DIRAS1 DIRAS2 DLAT DLD DLG1 DLG2 DLG3 DLG4 DLGAP1 DLGAP2 DLGAP3 DLGAP4 DLST DMAC1 DMAC2L DMD DMTN DMXL2 DNAJA1 DNAJA2 DNAJA3 DNAJA4 DNAJB1 DNAJB14 DNAJB4 DNAJB6 DNAJC11 DNAJC19 DNAJC30 DNAJC5 DNAJC6 DNM1 DNM1L DNM2 DNM3 DNPEP DOCK3 DPM1 DPP10 DPP3 DPP6 DPYSL2 DPYSL3 DPYSL4 DPYSL5 DRG2 DST DSTN DTD1 DTYMK DUSP3 DYNC1H1 DYNC1I1 DYNC1I2 DYNC1LI1 DYNC1LI2 DYNLL1 DYNLL2 DYNLRB1 EARS2 ECH1 ECHDC1 ECHS1 ECI1 ECI2 ECSIT EEA1 EEF1A1 EEF1A2 EEF1B2 EEF1D EEF1G EEF2 EFHD2 EFR3B EHD1 EHD3 EIF2S1 EIF2S2 EIF3A EIF3B EIF3E EIF3F EIF4A1 EIF4A2 EIF4B EIF4G1 EIF4H EIF5 EIF5A EIPR1 ELFN2 ELMO2 ELMOD1 ELOB ELOC EMB EMC1 EMC10 EMC2 EMC3 EMC7 EMC8 EMD EML2 ENDOD1 ENDOG ENO2 ENTPD2 EPB41L1 EPB41L2 EPB41L3 EPDR1 EPHA4 EPHB2 EPHX1 EPHX2 EPM2AIP1 EPN1 EPRS1 EPS15L1 ERC1 ERC2 ERGIC1 ERI3 ERLIN2 ERMP1 ERP29 ERP44 ESD ESYT2 ETFA ETFB ETFDH ETHE1 EXD2 EXOC2 EXOC3 EXOC7 EXOC8 EXOG EZR F3 FAAH FABP3 FABP5 FABP7 FADS1 FADS2 FAF2 FAHD1 FAHD2A FAIM2 FAM120C FAM162A FAM234B FAM81A FARP1 FARSB FASN FASTKD4 FBXL16 FBXL20 FBXO2 FBXO41 FDPS FDX1 FDX2 FDXR FECH FERMT2 FH FHL1 FIS1 FKBP1A FKBP2 FKBP3 FKBP4 FKBP8 FLAD1 FLOT1 FLOT2 FMN2 FN3KRP FOLH1 FSCN1 FSD1 FTH1 FUNDC2 FUS FXYD6 FXYD7 FYN G3BP1 GAA GABARAPL1 GABARAPL2 GABBR1 GABBR2 GABRA1 GABRA2 GABRA3 GABRB1 GABRB2 GABRB3 GABRG2 GAD1 GAD2 GADD45GIP1 GAK GANAB GAP43 GAPDH GAS7 GATB GBA1 GBA2 GCAT GCDH GCLC GCLM GDA GDAP1 GDAP1L1 GDE1 GDI1 GDI2 GDPD1 GET3 GFAP GFER GFM1 GFOD1 GGT7 GHITM GIT1 GJA1 GK GLDC GLO1 GLOD4 GLRA1 GLRX GLRX2 GLRX3 GLRX5 GLS GLUD1 GLUL GMFB GMPPB GMPR2 GMPS GNA11 GNA13 GNAI1 GNAI2 GNAL GNAO1 GNAQ GNAS GNAZ GNB1 GNB2 GNB4 GNB5 GNG12 GNG2 GNG3 GNG5 GNG7 GNL1 GOT1 GOT2 GPD1 GPD1L GPD2 GPHN GPI GPM6A GPM6B GPR158 GPRIN1 GPS1 GPT2 GPX1 GPX4 GRB2 GRHPR GRIA1 GRIA2 GRIA3 GRIA4 GRID1 GRIN1 GRIN2A GRIN2B GRK2 GRM1 GRM2 GRM3 GRM5 GRM7 GRPEL1 GSK3A GSK3B GSN GSPT1 GSR GSTA4 GSTK1 GSTM1 GSTM5 GSTO1 GSTP1 GSTZ1 GUCY1B1 GUK1 H1-0 H1-2 H1-3 H1-4 H1-5 HACD2 HACD3 HADH HADHA HADHB HAGH HAP1 HARS1 HARS2 HCCS HCN1 HDAC11 HDHD2 HDHD3 HDHD5 HEBP1 HEPACAM HEXB HGS HIBADH HIBCH HINT1 HINT2 HINT3 HIP1R HK1 HMGB1 HMGCL HMGCS1 HMOX2 HNMT HNRNPA1 HNRNPA2B1 HNRNPAB HNRNPD HNRNPK HNRNPL HOMER1 HP1BP3 HPCA HPCAL4 HPRT1 HRAS HSCB HSD11B1 HSD17B10 HSD17B11 HSD17B12 HSD17B4 HSD17B8 HSDL1 HSDL2 HSP90AB1 HSP90B1 HSPA12A HSPA2 HSPA4 HSPA4L HSPA5 HSPA8 HSPA9 HSPD1 HSPE1 HSPH1 HTRA2 HTT HUWE1 HYOU1 IARS2 IBA57 ICA1 ICAM5 IDE IDH1 IDH2 IDH3A IDH3B IDH3G IDI1 IGLON5 IGSF21 IGSF8 IL1RAPL1 ILDR2 IMMT IMPA1 INA INPP1 INPP4A INPP5A INPP5J IPO5 IPO7 IQGAP2 IQSEC1 IQSEC2 IQSEC3 IRGQ ISCA2 ISCU ISOC1 ITFG1 ITGAV ITGB1 ITGB8 ITPA ITPKA ITPR1 ITSN1 ITSN2 IVD JPH3 KALRN KARS1 KBTBD11 KCNA1 KCNAB2 KCNC1 KCND2 KCND3 KCNIP4 KCNJ10 KCNJ3 KCNMA1 KCNQ2 KCNT1 KCTD12 KCTD16 KGD4 KIAA0513 KIDINS220 KIF1A KIF21A KIF2A KIF3A KIF5B KIF5C KIFBP KLC1 KLC2 KPNA3 KPNB1 KRAS KTN1 KYAT3 L1CAM L2HGDH LACTB LAMP1 LAMP2 LAMTOR1 LAMTOR2 LANCL1 LANCL2 LAP3 LARS2 LASP1 LDAH LDHA LDHB LETM1 LETMD1 LGALSL LGI1 LIN7C LINGO1 LLGL1 LMAN2 LMAN2L LMBRD1 LMBRD2 LMNB1 LMTK3 LONP1 LPGAT1 LRP1 LRPAP1 LRPPRC LRRC47 LRRC4B LRRC4C LRRC59 LRRC7 LRRC8A LSAMP LTA4H LXN LY6H LYNX1 LYPLA1 LYPLA2 LYPLAL1 LYRM4 M6PR MACF1 MACROD1 MADD MAOA MAOB MAP1A MAP1B MAP1LC3A MAP2 MAP2K1 MAP2K4 MAP4 MAP6 MAP6D1 MAP7D1 MAPK1 MAPK3 MAPK8IP3 MAPRE1 MAPRE2 MAPRE3 MAPT MARCHF5 MARCKS MARCKSL1 MARK1 MARK2 MARK4 MARS2 MAT2A MAT2B MBLAC2 MBP MCAT MCCC1 MCCC2 MCEE MCU MDGA2 MDH1 MDH2 ME1 ME2 ME3 MECR METAP2 MFF MFN1 MFN2 MFSD6 MGLL MGST3 MICOS13 MICU1 MICU3 MIF MIGA2 MIMS1 MIMS2 MINK1 MLC1 MLEC MLF2 MLYCD MMAA MMAB MMUT MOB4 MOGS MPC1 MPC2 MPI MPP2 MPST MPV17 MRAS MRPL1 MRPL10 MRPL11 MRPL12 MRPL13 MRPL14 MRPL15 MRPL16 MRPL17 MRPL19 MRPL2 MRPL20 MRPL21 MRPL22 MRPL23 MRPL24 MRPL27 MRPL28 MRPL3 MRPL30 MRPL32 MRPL35 MRPL37 MRPL38 MRPL39 MRPL4 MRPL40 MRPL41 MRPL43 MRPL44 MRPL45 MRPL46 MRPL47 MRPL49 MRPL55 MRPL58 MRPL9 MRPS10 MRPS15 MRPS17 MRPS18A MRPS2 MRPS22 MRPS23 MRPS26 MRPS27 MRPS30 MRPS31 MRPS33 MRPS34 MRPS35 MRPS5 MRPS6 MRPS7 MRPS9 MRRF MRS2 MSI2 MSRA MSRB2 MT-ND1 MT-ND3 MT3 MTARC2 MTCH1 MTCH2 MTCL3 MTDH MTERF2 MTFP1 MTFR1L MTHFD1 MTHFD1L MTIF2 MTMR1 MTO1 MTOR MTPAP MTPN MTX1 MTX2 MTX3 MYADM MYDGF MYH10 MYH14 MYH9 MYL12B MYL6 MYO18A MYO1B MYO5A MYO6 NAA15 NAA35 NACA NADK2 NAGK NAP1L1 NAP1L4 NAPA NAPB NAPG NARS1 NARS2 NAT14 NAXE NBEA NCALD NCAM1 NCAM2 NCDN NCEH1 NCKAP1 NCKIPSD NCLN NCS1 NDRG2 NDRG3 NDRG4 NDUFA1 NDUFA10 NDUFA11 NDUFA12 NDUFA13 NDUFA2 NDUFA3 NDUFA5 NDUFA6 NDUFA7 NDUFA8 NDUFA9 NDUFAB1 NDUFAF1 NDUFAF2 NDUFAF3 NDUFAF4 NDUFAF5 NDUFAF7 NDUFB1 NDUFB10 NDUFB11 NDUFB2 NDUFB3 NDUFB4 NDUFB5 NDUFB6 NDUFB7 NDUFB8 NDUFB9 NDUFC2 NDUFS1 NDUFS2 NDUFS3 NDUFS4 NDUFS5 NDUFS6 NDUFS7 NDUFS8 NDUFV1 NDUFV2 NDUFV3 NEBL NECAB2 NECAP1 NECTIN1 NEDD4 NEDD8 NEFH NEFL NEFM NEGR1 NF1 NFASC NFS1 NFU1 NGEF NHERF1 NIF3L1 NIPSNAP1 NIPSNAP2 NIPSNAP3B NISCH NIT1 NIT2 NLGN2 NLGN3 NLN NLRX1 NME1 NME3 NMT2 NNT NOMO1 NOS1 NPC1 NPC2 NPEPPS NPTN NPTX1 NPTXR NRCAM NRGN NRXN1 NRXN3 NSF NSFL1C NSG1 NT5C NT5C3A NT5DC3 NT5M NTM NTRK2 NTRK3 NUBPL NUDC NUDCD3 NUDT3 NUDT9 NUMBL NUTF2 OAT OCIAD1 OCIAD2 OGDH OGDHL OGT OLA1 OLFM1 OLFM2 OMG OPA1 OPA3 OPCML OSBP OSBPL1A OSBPL8 OTUB1 OXA1L OXCT1 OXNAD1 OXR1 OXSM P4HB PA2G4 PABPC1 PACS1 PACSIN1 PACSIN2 PAFAH1B1 PAFAH1B2 PAICS PAK1 PAK3 PALM PALM2AKAP2 PAM16 PARK7 PARL PARS2 PBXIP1 PCBD2 PCBP1 PCBP2 PCCA PCCB PCDH1 PCK2 PCLO PCMT1 PCSK1N PCYOX1 PCYT2 PDAP1 PDCD6 PDCD6IP PDE10A PDE1A PDE1B PDE1C PDE2A PDE4D PDHA1 PDHB PDHX PDIA3 PDIA4 PDIA6 PDK1 PDK2 PDK3 PDP1 PDP2 PDPR PDXK PDXP PEA15 PEBP1 PEF1 PEPD PEX14 PEX5L PFKL PFKM PFKP PFN1 PFN2 PGAM1 PGAM5 PGAP1 PGBD5 PGD PGK1 PGLS PGM1 PGM2L1 PGP PGRMC1 PGRMC2 PGS1 PHACTR1 PHB1 PHB2 PHF24 PHGDH PHKA1 PHPT1 PHYHIP PHYHIPL PI4K2A PI4KA PICALM PICK1 PIK3R4 PIN1 PIP4K2A PIP4K2B PIP4K2C PIP5K1C PITHD1 PITPNA PITPNB PITPNC1 PITPNM1 PITPNM2 PITRM1 PKM PKP4 PLAA PLCB1 PLCB4 PLCH2 PLCL2 PLCXD3 PLD3 PLEC PLEKHA5 PLGRKT PLP1 PLPBP PLPP3 PLPPR4 PLS3 PLXNA1 PLXNA4 PLXNB1 PMPCA PMPCB PNKD PNP PNPLA8 PNPT1 POLDIP2 POMGNT2 PON2 POR PPA1 PPA2 PPFIA1 PPFIA2 PPFIA3 PPIA PPIB PPID PPIF PPM1A PPM1E PPM1F PPM1H PPME1 PPOX PPP1CA PPP1CB PPP1CC PPP1R1B PPP1R7 PPP1R9A PPP1R9B PPP2CA PPP2R1A PPP2R2A PPP2R5C PPP2R5D PPP2R5E PPP3CA PPP3CB PPP3R1 PPP5C PPP6C PPT1 PPTC7 PRDX2 PRDX3 PRDX5 PRDX6 PREB PRELID3A PREP PREPL PREX1 PRICKLE2 PRKACA PRKACB PRKAR1A PRKAR2A PRKAR2B PRKCA PRKCB PRKCD PRKCE PRKCG PRKCSH PRMT1 PRMT5 PRNP PRODH PRPSAP1 PRPSAP2 PRRT2 PRRT3 PRUNE1 PRXL2A PRXL2B PSAT1 PSD PSD3 PSMA1 PSMA2 PSMA3 PSMA4 PSMA5 PSMA6 PSMA7 PSMB1 PSMB2 PSMB3 PSMB4 PSMB5 PSMB6 PSMB7 PSMC1 PSMC2 PSMC3 PSMC4 PSMC5 PSMC6 PSMD1 PSMD11 PSMD12 PSMD13 PSMD14 PSMD2 PSMD3 PSMD4 PSMD6 PSMD7 PSMD8 PSMD9 PTCD3 PTGES2 PTGES3 PTGR2 PTGR3 PTK2 PTK2B PTPA PTPMT1 PTPN11 PTPN9 PTPRA PTPRD PTPRN2 PTPRS PTRH2 PURA PURB PURG PVALB PYCR2 PYGB PYGM QDPR QRSL1 RAB10 RAB11B RAB11FIP5 RAB12 RAB14 RAB15 RAB18 RAB1A RAB1B RAB21 RAB24 RAB2A RAB31 RAB35 RAB39B RAB3A RAB3B RAB3C RAB3GAP1 RAB3GAP2 RAB4A RAB5A RAB5B RAB5C RAB6A RAB6B RAB8B RAB9B RABEP1 RABGGTA RABL6 RAC1 RACK1 RALA RALGAPA1 RAN RANBP1 RANBP9 RAP1A RAP1B RAP1GAP RAP1GDS1 RAP2A RAP2B RAPGEF2 RAPGEF4 RARS1 RARS2 RASAL1 RASAL2 RASGRF1 RBMXL1 RCN2 RDH14 RDX REEP1 REEP2 REEP5 REXO2 RFTN1 RGS6 RGS7 RGS7BP RHEB RHOA RHOB RHOF RHOT1 RHOT2 RIDA RIMBP2 RIMS1 RIMS2 RMDN1 RMDN3 RMND1 RNF14 RNPEP ROCK2 ROGDI ROMO1 RPH3A RPL10 RPL10A RPL12 RPL13 RPL13A RPL14 RPL17 RPL18 RPL18A RPL19 RPL21 RPL22 RPL23 RPL23A RPL24 RPL26 RPL27 RPL27A RPL28 RPL3 RPL30 RPL31 RPL32 RPL34 RPL35 RPL35A RPL36 RPL36A RPL38 RPL4 RPL5 RPL6 RPL7 RPL7A RPL8 RPL9 RPLP0 RPLP1 RPN1 RPN2 RPS10 RPS11 RPS12 RPS13 RPS14 RPS15 RPS15A RPS16 RPS17 RPS19 RPS2 RPS20 RPS23 RPS24 RPS25 RPS26 RPS27A RPS28 RPS3 RPS4X RPS5 RPS6 RPS6KA2 RPS8 RPS9 RPSA RRAGC RRAS2 RRBP1 RSU1 RTCB RTN1 RTN3 RTN4 RTN4IP1 RUFY3 RYR2 S1PR1 SACM1L SAMM50 SAR1A SARDH SARM1 SARS2 SBDS SBF1 SCAI SCAMP1 SCAMP3 SCAMP4 SCAMP5 SCARB2 SCCPDH SCFD1 SCN1B SCN2A SCN2B SCN3B SCO2 SCP2 SCRN1 SDHA SDHB SDHC SDR39U1 SEC11A SEC11C SEC13 SEC22B SEC23A SEC24C SEC31A SEC61A1 SEC61B SEC63 SEL1L SELENOF SELENOO SELENOW SEPTIN11 SEPTIN3 SEPTIN4 SEPTIN5 SEPTIN6 SEPTIN7 SEPTIN8 SEPTIN9 SERBP1 SETD7 SEZ6L SEZ6L2 SFXN1 SFXN3 SFXN5 SGIP1 SGTA SH3BGRL SH3BGRL2 SH3BGRL3 SH3GL2 SH3GLB1 SH3GLB2 SH3KBP1 SHANK1 SHANK2 SHANK3 SHISA7 SHMT2 SIK3 SIRPA SIRT2 SIRT3 SIRT5 SLC12A2 SLC12A5 SLC14A1 SLC17A6 SLC17A7 SLC1A2 SLC1A3 SLC1A4 SLC20A1 SLC22A17 SLC24A2 SLC25A1 SLC25A10 SLC25A11 SLC25A12 SLC25A13 SLC25A15 SLC25A16 SLC25A18 SLC25A19 SLC25A20 SLC25A22 SLC25A23 SLC25A24 SLC25A25 SLC25A27 SLC25A29 SLC25A3 SLC25A32 SLC25A4 SLC25A40 SLC25A42 SLC25A44 SLC25A46 SLC25A5 SLC25A51 SLC25A53 SLC27A1 SLC27A4 SLC2A1 SLC2A13 SLC2A3 SLC30A3 SLC30A9 SLC32A1 SLC35A4 SLC38A3 SLC39A12 SLC3A2 SLC4A10 SLC4A4 SLC4A7 SLC6A1 SLC6A11 SLC6A17 SLC6A7 SLC6A9 SLC7A14 SLC7A5 SLC7A8 SLC8A1 SLC8A2 SLC9A1 SLC9A7 SLIRP SLITRK5 SLK SLMAP SMAP1 SMAP2 SMIM12 SMPD2 SMPD3 SMS SNAP25 SNAP47 SNAP91 SNCA SNCB SND1 SNPH SNTA1 SNX1 SNX12 SNX2 SNX27 SNX3 SNX4 SNX5 SNX6 SOD1 SOD2 SORBS1 SORBS2 SORCS2 SORT1 SPARC SPARCL1 SPCS2 SPECC1 SPG7 SPR SPRYD4 SPTAN1 SPTB SPTBN1 SPTBN2 SPTBN4 SRCIN1 SRGAP3 SRI SRM SRPK2 SRR SSBP1 SSR1 SSR4 ST13 STAM STIM1 STIP1 STK24 STMN1 STOML2 STRAP STRN STRN4 STT3A STT3B STUB1 STX12 STX16 STX1A STX1B STX6 STX7 STX8 STXBP1 STXBP5 STXBP5L SUB1 SUCLA2 SUCLG1 SUCLG2 SUGT1 SULT4A1 SUMO2 SUOX SUPV3L1 SURF4 SV2A SV2B SV2C SYN1 SYN2 SYN3 SYNCRIP SYNE1 SYNGAP1 SYNGR1 SYNGR3 SYNJ1 SYNJ2BP SYNPO SYNPR SYP SYT1 SYT12 SYT2 SYT3 SYT7 TACO1 TAGLN3 TALDO1 TAMM41 TANC2 TAOK2 TARS1 TARS2 TBC1D10B TBC1D24 TBCB TBCD TCP1 TDRKH TECPR1 TECR TFAM TFG TFRC THEM4 THEM6 THNSL1 THOP1 THY1 TIMCC TIMM10 TIMM17B TIMM21 TIMM22 TIMM44 TIMM50 TIMM9 TIMMDC1 TIPRL TJP1 TK2 TKT TLCD3B TLN2 TMED10 TMED2 TMED7 TMED9 TMEM106B TMEM109 TMEM11 TMEM121B TMEM126A TMEM143 TMEM160 TMEM163 TMEM178B TMEM223 TMEM33 TMEM35A TMEM65 TMOD2 TMX2 TMX3 TMX4 TNIK TNPO2 TOLLIP TOM1L2 TOMM20 TOMM22 TOMM40 TOMM40L TOMM5 TOMM70 TPBG TPD52L2 TPI1 TPM1 TPM3 TPP1 TPP2 TPPP TPPP3 TPRG1L TPT1 TRAF3 TRAP1 TRAPPC1 TRAPPC10 TRAPPC11 TRAPPC2 TRAPPC3 TRAPPC4 TRAPPC5 TRIM2 TRIM3 TRIM9 TRIO TRMU TRNT1 TSFM TSG101 TST TSTD3P TTC19 TTC7B TTLL12 TTYH1 TUBA1A TUBA4A TUBB TUBB3 TUBB4A TUFM TUSC3 TWF1 TWF2 TXN TXN2 TXNDC12 TXNDC17 TXNDC5 TXNL1 TXNRD1 TXNRD2 UBA1 UBAP2L UBE2J1 UBE2K UBE2M UBE2N UBE2O UBE2V2 UBE3A UBQLN2 UBR4 UCHL1 UFC1 UGGT1 UGP2 UNC13A UQCC1 UQCC2 UQCR10 UQCRB UQCRC1 UQCRC2 UQCRFS1 UQCRH UQCRQ USP14 USP24 USP30 USP5 USP7 USP9X VAC14 VAMP1 VAMP7 VAPA VAPB VARS2 VAT1 VAT1L VCL VCP VCPIP1 VDAC1 VDAC2 VDAC3 VIM VPS11 VPS13A VPS13C VPS18 VPS26A VPS26B VPS29 VPS33A VPS35 VPS45 VPS50 VSNL1 VTI1B VWA8 WARS1 WASF1 WASF3 WASHC5 WASL WBP2 WDR1 WDR37 WDR47 WDR48 WDR7 WDR77 WFS1 WIPF3 WIPI2 WNK2 XPNPEP1 XPNPEP3 XPO1 YARS1 YARS2 YKT6 YME1L1 YWHAB YWHAE YWHAG YWHAH YWHAQ YWHAZ ZC2HC1A ZFYVE1 ZMPSTE24

Column: 41467_2022_28301_MOESM5_ESM.xlsx-Sheet1-Common_1625
Caption: a previous characterization of the autophagic cargo in cultured cell lines53, whereas the remaining 3**1**  Supplementary Data 1
Genes (1620): AAK1 AARS1 ABCB10 ABCB7 ABCD3 ABCE1 ABHD10 ABHD11 ABHD12 ABHD16A ABHD6 ABI1 ABI2 ABLIM1 ABR ACAA2 ACACA ACAD9 ACADM ACADS ACADSB ACADVL ACAP2 ACAT1 ACBD5 ACBD6 ACLY ACO1 ACO2 ACOT13 ACOT2 ACOT7 ACOT9 ACOX1 ACSF2 ACSF3 ACSL1 ACSL3 ACTN1 ACTN2 ACTN4 ACTR10 ACTR1A ACTR2 ACTR3 ACYP1 ACYP2 ADCY9 ADD1 ADD2 ADD3 ADH5 ADK ADSL ADSS2 AFDN AFG3L2 AGFG1 AGK AGL AGPAT3 AGPAT5 AHCY AHCYL1 AHCYL2 AHSA1 AIFM1 AK1 AK2 AK3 AK4 AKAP1 AKAP5 AKR1A1 AKR1B10 AKR7A2 ALCAM ALDH18A1 ALDH1A1 ALDH1B1 ALDH2 ALDH3A2 ALDH4A1 ALDH5A1 ALDH6A1 ALDH7A1 ALDH9A1 ALDOA ALDOC ALG2 AMPD2 ANK1 ANK2 ANK3 ANKFY1 ANXA5 ANXA6 ANXA7 AP1B1 AP1G1 AP1M1 AP1S1 AP2A1 AP2A2 AP2B1 AP2M1 AP2S1 AP3D1 AP3M1 AP3S1 APMAP APOE APOO APOOL APP APPL1 ARAF ARF3 ARF4 ARF5 ARF6 ARFGAP1 ARFGAP3 ARFIP2 ARHGAP1 ARHGDIA ARHGEF2 ARHGEF7 ARL3 ARL6IP1 ARL6IP5 ARL8A ARL8B ARMC1 ARMC10 ARPC1A ARPC2 ARPC3 ARPC4 ARPC5 ARPC5L ARRB1 ARSB ASAH1 ASAP1 ASNS ASPH ASPHD1 ASRGL1 ASS1 ATAD1 ATG9A ATIC ATL2 ATP1A1 ATP1A3 ATP1B1 ATP1B3 ATP2A2 ATP2B1 ATP2B2 ATP2B3 ATP2B4 ATP5F1A ATP5F1B ATP5F1C ATP5F1D ATP5IF1 ATP5ME ATP5MF ATP5MG ATP5MK ATP5PB ATP5PD ATP5PF ATP5PO ATP6AP1 ATP6V0A1 ATP6V0C ATP6V0D1 ATP6V1A ATP6V1B2 ATP6V1C1 ATP6V1D ATP6V1E1 ATP6V1F ATP6V1G1 ATP6V1H ATP8A1 ATP9A ATPAF1 ATXN10 ATXN2 AVL9 BAG5 BAIAP2 BASP1 BCAP29 BCAP31 BCAT2 BCKDHA BCKDK BCL2L13 BCS1L BDH1 BIN1 BLMH BLVRA BNIP3 BOLA3 BPHL BPNT1 BRI3BP BSCL2 BSG C1QBP CA2 CAB39 CACNA2D1 CACYBP CALM1 CALR CALU CAMK2B CAMK2D CAND1 CANX CAP1 CAP2 CAPN2 CAPN5 CAPNS1 CAPZA1 CAPZA2 CAPZB CARS2 CASK CAT CBR1 CBR4 CBS CCDC124 CCDC127 CCDC47 CCDC51 CCDC90B CCNY CCT2 CCT3 CCT4 CCT5 CCT6A CCT7 CCT8 CD47 CDC37 CDC42 CDC42BPB CDC50A CDH11 CDH13 CDH2 CDIPT CDK5 CDK5RAP3 CDS2 CEND1 CEP170 CFL1 CFL2 CHCHD3 CHCHD6 CHMP4B CHMP6 CHORDC1 CISD1 CISD2 CIT CKAP4 CKAP5 CKB CLASP1 CLASP2 CLCN3 CLCN4 CLCN6 CLIP2 CLPB CLPP CLPTM1 CLPX CLSTN1 CLTA CLTB CLTC CLU CLYBL CMPK1 CNDP2 CNN3 CNNM2 CNP CNTN1 CNTNAP1 COASY COMT COPB1 COPS2 COPS3 COPS4 COPS5 COPS6 COPS8 COQ5 COQ8A COQ9 CORO1A CORO1B CORO1C COTL1 COX15 COX4I1 COX5A COX5B COX6A1 COX6C COX7A2 COX7A2L COXFA4 CPNE1 CPOX CPT1A CPT2 CRAT CRIP2 CRK CRKL CRYZ CS CSDE1 CSE1L CSNK1A1 CSNK2A1 CSNK2A2 CSNK2B CSRP1 CST3 CTBP1 CTNNA2 CTNNB1 CTNND1 CTNND2 CTSB CTSD CTTN CUL1 CUL2 CUL3 CUL5 CXADR CYB5A CYB5B CYB5R1 CYB5R3 CYC1 CYCS CYFIP1 CYFIP2 CYP51A1 CYRIB DAAM1 DAP3 DARS1 DARS2 DBI DBN1 DBNL DCTN1 DCTN2 DCTN3 DCTN4 DCTN5 DCTN6 DCUN1D1 DDAH1 DDAH2 DDB1 DDOST DDT DDX1 DDX5 DDX6 DECR1 DENR DGKE DHODH DHRS4 DHRS7 DHRS7B DHX30 DIRAS2 DLAT DLD DLG1 DLG2 DLG3 DLGAP4 DLST DMAC2L DMD DNAJA1 DNAJA2 DNAJA3 DNAJA4 DNAJB1 DNAJB14 DNAJB4 DNAJB6 DNAJC11 DNAJC19 DNAJC5 DNM1 DNM1L DNM2 DNM3 DNPEP DPM1 DPP10 DPP3 DPYSL2 DRG2 DST DSTN DTD1 DTYMK DUSP3 DYNC1H1 DYNC1I2 DYNC1LI1 DYNC1LI2 DYNLL1 DYNLL2 DYNLRB1 EARS2 ECH1 ECHDC1 ECHS1 ECI1 ECI2 ECSIT EEA1 EEF1A1 EEF1A2 EEF1D EEF1G EEF2 EFHD2 EFR3B EHD1 EIF2S1 EIF2S2 EIF3A EIF3B EIF3E EIF3F EIF4A1 EIF4A2 EIF4B EIF4G1 EIF4H EIF5 EIF5A EIPR1 ELMO2 ELOB ELOC EMB EMD ENDOD1 ENDOG ENO2 EPB41L1 EPB41L2 EPB41L3 EPDR1 EPHA4 EPHB2 EPHX1 EPN1 EPRS1 EPS15L1 ERC1 ERGIC1 ERLIN2 ERMP1 ERP29 ERP44 ESD ESYT2 ETFA ETFB ETFDH ETHE1 EXOC2 EXOC3 EXOC7 EXOC8 EXOG EZR F3 FABP5 FADS1 FADS2 FAF2 FAHD1 FAHD2A FAM162A FARP1 FARSB FASN FASTKD4 FBXO2 FDPS FDX1 FDXR FECH FERMT2 FH FHL1 FIS1 FKBP1A FKBP2 FKBP3 FKBP4 FKBP8 FLAD1 FLOT1 FLOT2 FN3KRP FSCN1 FTH1 FUNDC2 FUS FYN G3BP1 GAA GABARAPL1 GABARAPL2 GABBR1 GADD45GIP1 GAK GANAB GAP43 GAPDH GBA1 GCLC GCLM GDA GDAP1 GDE1 GDI1 GDI2 GET3 GFER GFM1 GHITM GIT1 GJA1 GK GLO1 GLOD4 GLRX GLRX3 GLRX5 GLS GLUD1 GLUL GMFB GMPPB GMPS GNA11 GNA13 GNAI1 GNAI2 GNAO1 GNAQ GNAS GNB1 GNB4 GNG12 GNG5 GNL1 GOT1 GOT2 GPD1L GPD2 GPHN GPI GPRIN1 GPS1 GPT2 GPX1 GPX4 GRB2 GRHPR GRK2 GRPEL1 GSK3A GSK3B GSN GSPT1 GSR GSTK1 GSTM1 GSTM5 GSTO1 GSTP1 GUK1 H1-0 H1-2 H1-4 H1-5 HADH HADHA HADHB HAGH HARS1 HARS2 HCCS HDHD2 HDHD3 HDHD5 HEBP1 HEXB HGS HIBADH HIBCH HINT1 HINT2 HINT3 HIP1R HK1 HMGB1 HMGCL HMGCS1 HMOX2 HNRNPA1 HNRNPA2B1 HNRNPAB HNRNPD HNRNPK HNRNPL HOMER1 HP1BP3 HPRT1 HRAS HSD17B10 HSD17B11 HSD17B12 HSD17B4 HSD17B8 HSDL1 HSDL2 HSP90AB1 HSP90B1 HSPA12A HSPA2 HSPA4 HSPA4L HSPA5 HSPA8 HSPA9 HSPD1 HSPE1 HSPH1 HTRA2 HTT HUWE1 HYOU1 IARS2 IBA57 IDE IDH1 IDH2 IDH3A IDH3B IDH3G IDI1 IGSF8 IMMT IMPA1 INPP1 INPP5A IPO5 IPO7 IQSEC1 IRGQ ISCA2 ISOC1 ITFG1 ITGAV ITGB1 ITPA ITPR1 ITSN1 ITSN2 IVD KARS1 KCNAB2 KCNMA1 KCTD12 KGD4 KIDINS220 KIF1A KIF21A KIF2A KIF3A KIF5B KLC1 KLC2 KPNA3 KPNB1 KRAS KTN1 L1CAM L2HGDH LACTB LAMP1 LAMP2 LAMTOR1 LAMTOR2 LANCL1 LANCL2 LAP3 LARS2 LASP1 LDHA LDHB LETM1 LIN7C LLGL1 LMAN2 LMAN2L LMBRD1 LMBRD2 LMNB1 LONP1 LPGAT1 LRP1 LRPAP1 LRPPRC LRRC47 LRRC59 LRRC8A LTA4H LXN LYPLA1 LYPLA2 LYPLAL1 LYRM4 M6PR MACF1 MACROD1 MAP1A MAP1B MAP1LC3A MAP2 MAP2K1 MAP4 MAP6D1 MAP7D1 MAPK1 MAPK3 MAPRE1 MAPRE2 MARCKS MARCKSL1 MARK2 MAT2A MAT2B MBLAC2 MCAT MCCC1 MCCC2 MDH1 MDH2 ME1 ME2 MECR METAP2 MFF MFN1 MFN2 MGLL MGST3 MIF MINK1 MLEC MLF2 MLYCD MMAB MMUT MOGS MPI MPST MRPL1 MRPL10 MRPL11 MRPL12 MRPL13 MRPL14 MRPL15 MRPL16 MRPL17 MRPL19 MRPL2 MRPL20 MRPL21 MRPL22 MRPL23 MRPL24 MRPL27 MRPL28 MRPL3 MRPL30 MRPL32 MRPL37 MRPL38 MRPL39 MRPL4 MRPL40 MRPL41 MRPL43 MRPL44 MRPL45 MRPL46 MRPL47 MRPL49 MRPL55 MRPL58 MRPL9 MRPS10 MRPS15 MRPS17 MRPS18A MRPS2 MRPS22 MRPS23 MRPS26 MRPS27 MRPS30 MRPS31 MRPS34 MRPS35 MRPS5 MRPS6 MRPS7 MRPS9 MRRF MSI2 MTCH1 MTCH2 MTDH MTFP1 MTHFD1 MTHFD1L MTIF2 MTO1 MTOR MTPAP MTPN MTX1 MTX2 MTX3 MYADM MYH10 MYH14 MYH9 MYL12B MYL6 MYO18A MYO1B MYO5A MYO6 NAA15 NAA35 NACA NAGK NAP1L1 NAP1L4 NAPA NAPG NARS1 NARS2 NAT14 NBEA NCAM1 NCAM2 NCDN NCEH1 NCKAP1 NCLN NCS1 NDRG3 NDUFA10 NDUFA12 NDUFA13 NDUFA2 NDUFA3 NDUFA5 NDUFA6 NDUFA7 NDUFA8 NDUFA9 NDUFAB1 NDUFAF1 NDUFAF2 NDUFAF3 NDUFAF4 NDUFB1 NDUFB10 NDUFB11 NDUFB3 NDUFB4 NDUFB5 NDUFB6 NDUFB8 NDUFB9 NDUFC2 NDUFS1 NDUFS2 NDUFS3 NDUFS4 NDUFS5 NDUFS6 NDUFS7 NDUFS8 NDUFV1 NDUFV2 NDUFV3 NEDD4 NEDD8 NEGR1 NF1 NFS1 NFU1 NHERF1 NIF3L1 NIPSNAP1 NIPSNAP2 NISCH NIT1 NIT2 NLN NME1 NME3 NMT2 NNT NOMO1 NPC1 NPC2 NPEPPS NPTN NRCAM NSF NSFL1C NT5DC3 NUDC NUDCD3 NUDT3 NUDT9 NUMBL NUTF2 OAT OCIAD1 OCIAD2 OGDH OGT OLA1 OPA1 OPA3 OSBP OSBPL1A OSBPL8 OTUB1 OXA1L OXCT1 OXSM P4HB PA2G4 PABPC1 PACS1 PACSIN2 PAFAH1B1 PAFAH1B2 PAICS PALM PAM16 PARK7 PBXIP1 PCBP1 PCBP2 PCCB PCDH1 PCK2 PCMT1 PCYOX1 PCYT2 PDAP1 PDCD6 PDCD6IP PDE1C PDE4D PDHA1 PDHB PDHX PDIA3 PDIA4 PDIA6 PDP1 PDPR PDXK PEA15 PEBP1 PEF1 PEPD PEX14 PFKL PFKM PFKP PFN1 PFN2 PGAM1 PGAM5 PGD PGK1 PGLS PGM1 PGM2L1 PGP PGRMC1 PGRMC2 PHB1 PHB2 PHGDH PHKA1 PHPT1 PI4K2A PI4KA PICALM PIK3R4 PIN1 PIP4K2A PIP4K2B PIP4K2C PITHD1 PITPNA PITPNB PITRM1 PKP4 PLAA PLCB1 PLCB4 PLD3 PLEC PLEKHA5 PLPBP PLS3 PLXNA1 PMPCA PMPCB PNKD PNP PNPT1 POLDIP2 PON2 POR PPA1 PPA2 PPFIA1 PPIA PPIB PPID PPIF PPM1A PPM1F PPME1 PPOX PPP1CA PPP1CB PPP1CC PPP1R7 PPP1R9A PPP1R9B PPP2R1A PPP2R2A PPP2R5C PPP2R5D PPP2R5E PPP3CA PPP3CB PPP3R1 PPP5C PPP6C PPT1 PRDX2 PRDX3 PRDX5 PRDX6 PREB PREP PRKACA PRKACB PRKAR1A PRKAR2A PRKCA PRKCD PRKCSH PRMT1 PRMT5 PRNP PRPSAP1 PRPSAP2 PSAT1 PSD3 PSMA1 PSMA2 PSMA3 PSMA4 PSMA5 PSMA6 PSMA7 PSMB1 PSMB2 PSMB3 PSMB4 PSMB5 PSMB6 PSMB7 PSMC1 PSMC2 PSMC3 PSMC4 PSMC5 PSMC6 PSMD1 PSMD11 PSMD12 PSMD13 PSMD14 PSMD2 PSMD3 PSMD4 PSMD6 PSMD7 PSMD8 PSMD9 PTCD3 PTGES2 PTGES3 PTGR2 PTGR3 PTK2 PTK2B PTPA PTPMT1 PTPN11 PTPN9 PTPRA PTPRD PTPRS PTRH2 PURA PURB PYCR2 PYGB QDPR QRSL1 RAB10 RAB11B RAB11FIP5 RAB12 RAB14 RAB15 RAB18 RAB1A RAB1B RAB21 RAB24 RAB2A RAB31 RAB35 RAB39B RAB3A RAB3B RAB3C RAB3GAP1 RAB3GAP2 RAB4A RAB5A RAB5B RAB5C RAB6A RAB6B RAB8B RABEP1 RABGGTA RAC1 RALA RALGAPA1 RAN RANBP1 RANBP9 RAP1A RAP1B RAP1GDS1 RAP2A RAP2B RARS1 RARS2 RASAL2 RCN2 RDH14 RDX REEP5 REXO2 RFTN1 RHEB RHOA RHOB RHOF RHOT1 RHOT2 RIDA RMND1 RNPEP ROCK2 RPL10 RPL10A RPL12 RPL13 RPL13A RPL14 RPL17 RPL18 RPL18A RPL19 RPL21 RPL22 RPL23 RPL23A RPL24 RPL26 RPL27 RPL27A RPL28 RPL3 RPL30 RPL31 RPL32 RPL34 RPL35 RPL35A RPL36 RPL36A RPL38 RPL4 RPL5 RPL6 RPL7 RPL7A RPL8 RPL9 RPLP0 RPLP1 RPN1 RPN2 RPS10 RPS11 RPS12 RPS13 RPS14 RPS15 RPS15A RPS16 RPS17 RPS19 RPS2 RPS20 RPS23 RPS24 RPS25 RPS26 RPS28 RPS3 RPS4X RPS5 RPS6 RPS8 RPS9 RPSA RRAGC RRAS2 RRBP1 RSU1 RTN1 RTN3 RTN4 RTN4IP1 SACM1L SAMM50 SAR1A SARS2 SBDS SBF1 SCAMP1 SCAMP3 SCAMP4 SCARB2 SCCPDH SCFD1 SCO2 SCP2 SCRN1 SDHA SDHB SDHC SEC11A SEC11C SEC13 SEC22B SEC23A SEC24C SEC31A SEC61A1 SEC61B SEC63 SEL1L SELENOF SEPTIN11 SEPTIN6 SEPTIN7 SEPTIN8 SEPTIN9 SERBP1 SETD7 SEZ6L2 SFXN1 SFXN3 SGTA SH3BGRL SH3BGRL3 SH3GLB1 SH3GLB2 SH3KBP1 SHMT2 SIRPA SIRT2 SIRT3 SIRT5 SLC12A2 SLC1A3 SLC1A4 SLC20A1 SLC25A1 SLC25A10 SLC25A11 SLC25A12 SLC25A13 SLC25A15 SLC25A18 SLC25A20 SLC25A22 SLC25A24 SLC25A3 SLC25A32 SLC25A4 SLC25A40 SLC25A46 SLC25A5 SLC27A1 SLC27A4 SLC2A1 SLC2A13 SLC2A3 SLC3A2 SLC4A7 SLC6A17 SLC6A9 SLC7A5 SLC9A1 SLC9A7 SLIRP SLK SLMAP SMAP1 SMS SNAP47 SNCA SND1 SNX1 SNX12 SNX2 SNX27 SNX3 SNX4 SNX5 SNX6 SOD1 SOD2 SORT1 SPARC SPCS2 SPECC1 SPR SPRYD4 SPTAN1 SPTB SPTBN1 SPTBN2 SRI SRM SRPK2 SSBP1 SSR1 SSR4 ST13 STAM STIM1 STIP1 STK24 STMN1 STOML2 STRAP STRN STT3A STT3B STUB1 STX12 STX16 STX6 STX7 STX8 STXBP1 STXBP5 SUB1 SUCLA2 SUCLG1 SUCLG2 SUGT1 SUPV3L1 SURF4 SYNCRIP SYNGAP1 SYNGR1 SYNJ2BP SYNPO SYP SYT1 TACO1 TALDO1 TAOK2 TARS1 TARS2 TBC1D10B TBC1D24 TBCB TBCD TCP1 TDRKH TECR TFAM TFG TFRC THEM4 THNSL1 THOP1 THY1 TIMCC TIMM10 TIMM17B TIMM22 TIMM44 TIMM50 TIMM9 TIPRL TJP1 TKT TLN2 TMED10 TMED2 TMED7 TMED9 TMEM106B TMEM109 TMEM11 TMEM126A TMEM223 TMEM33 TMEM65 TMX2 TMX3 TMX4 TNPO2 TOLLIP TOM1L2 TOMM20 TOMM22 TOMM40 TPBG TPD52L2 TPI1 TPM1 TPM3 TPP1 TPP2 TPRG1L TPT1 TRAP1 TRAPPC2 TRAPPC3 TRAPPC4 TRAPPC5 TRIM2 TRIO TRNT1 TSFM TSG101 TST TTC19 TTLL12 TUBA1A TUBA4A TUBB3 TUFM TWF1 TWF2 TXN TXN2 TXNDC12 TXNDC17 TXNDC5 TXNL1 TXNRD1 TXNRD2 UBA1 UBAP2L UBE2J1 UBE2K UBE2M UBE2N UBE2O UBE2V2 UBE3A UBQLN2 UBR4 UCHL1 UFC1 UGGT1 UGP2 UQCR10 UQCRB UQCRC1 UQCRC2 UQCRFS1 UQCRH UQCRQ USP14 USP24 USP5 USP7 USP9X VAC14 VAMP7 VAPA VAPB VARS2 VAT1 VCL VCP VCPIP1 VDAC1 VDAC2 VDAC3 VIM VPS11 VPS13A VPS13C VPS18 VPS26A VPS26B VPS29 VPS33A VPS35 VPS45 VTI1B WARS1 WASF1 WASHC5 WBP2 WDR1 WDR48 WDR7 WDR77 WFS1 XPNPEP1 XPNPEP3 XPO1 YARS1 YARS2 YKT6 YME1L1 YWHAB YWHAE YWHAG YWHAH YWHAQ YWHAZ ZFYVE1 ZMPSTE24
